Source: Rummagene, which extracts columns of genes from supplementary tables. Genes are given as human symbols even where the study used another organism, and not in the table's order.

Genes (14): CDKN2A, ATM, PBRM1, SMAD4, IDH1, BAP1, FGFR2, MCL1, BRAF, TP53, ARID1A, PTEN, PIK3CA, KRAS
Column: v1.xml-Table_2-Mutation

Paper: PMC5222890
